Paper: PMC11908359
Gene lists read by software from the paper's tables and supplementary files (Rummagene). Names were converted to human gene symbols, whatever the organism studied; row order is not kept.

Column: NIHPP2503.03773v1-supplement-1.pdf-0-Unnamed_0
Genes (20): ADRB2, BRCA1, CALM1, DLG4, GRB2, ID1, KCNH2, MAPK1, MPL, MSH2, SCN5A, SLC6A4, SNCA, SRC, SUMO1, TARDBP, TPK1, TPMT, UBE2I, YAP1
